Source: Rummagene, which extracts columns of genes from supplementary tables. Genes are given as human symbols even where the study used another organism, and not in the table's order.

Genes (13): ATP5PD BAX CASP3 CAT CYCS GAPDH GPX1 GPX3 NDUFA1 NDUFA2 NDUFC2 NDUFS4 TP53
Column: peerj-11-16589-s001.docx-1-Gene_Name
Caption: with at 37 °C and 5% CO2. Detail component in PM10 is shown an **Table S1**  Supplementary tables  Click here for additional data file

Genes (5): ATP5PD NDUFA1 NDUFA2 NDUFC2 NDUFS4
Column: peerj-11-16589-s002.xlsx-Figure_4-Figure_4E
Caption: as an internal control in all experiments, and other primer information is listed in **Table S2**  Raw data in Figures 1, 2, 3, and 4  Click here for additional data file

Paper: PMC10734408
